Paper: PMC12109842
Source: Rummagene, which extracts columns of genes from supplementary tables. Genes are given as human symbols even where the study used another organism, and not in the table's order.

Column: cells-14-00728.nxml-Table_1-Gene_Symbol
Genes (5): MICU2, MICU3, SMDT1, MICU1, MCUB
